Source: Rummagene, which extracts columns of genes from supplementary tables. Genes are given as human symbols even where the study used another organism, and not in the table's order.

Genes (658): PLEKHA4 ANK3 ARSD CKM EIF5B BEX3 ACOT13 KIF20B ARHGAP33 ADAT2 TUBA1C OSTN MAGT1 CLIC2 IGFBP7 CRELD1 PPP2R5A HHATL MAPK8IP1 HLA-B DHRS7C MYBPC1 THAP8 CHRNG BASP1 NANS TRIO KIF20A TAGLN WIPI1 SLC15A2 CLEC1A MYOZ3 KLHL41 FBP2 CST6 MPPED2 RANBP3 AMPD1 MOB1B CPA1 CTRL AGL TCAP TM4SF1 LRRC17 MOCS2 ZNF667 EGFL6 BIN1 PAFAH1B3 ASNS TPM1 PKM SLC39A14 PPIL3 HSPB3 SLC29A1 SLC16A3 TUBA1B ETFDH LIMS2 FKBP1B COX7A1 HMGB1 FOLR1 WDR44 AK1 AKT1 BMAL1 CDO1 RAP2A APOBEC2 CDK2AP1 TMEM123 EMCN HGH1 KIF11 MAGIX IFI16 MYCBPAP AGTR1 HAPLN1 SUSD4 USP2 NTRK2 CIB2 MYOZ1 FBXO22 TUBB6 NCAPG PACSIN3 VAMP5 CACNG1 SYVN1 RARRES2 FXYD1 CARD19 CKAP2 C2CD4B NFIC ABLIM1 ATP5F1C FHL1 ACYP2 NES PLEKHO1 ERBB3 CBR3 ARL4A CSTF3 RGCC KHDRBS3 LMOD3 FN1 IGSF1 TACC3 TYMS SSBP4 ACO2 CLEC3B MAD2L2 MYH7B COX8A MACROH2A2 PLET1 OSTF1 ARL9 POLE2 BCKDK TNNC1 KLF5 UROS PLA2G7 ABCC9 ZNF438 IFT22 PTGDS UQCRB CDCA4 ATP1B1 FABP4 IL17B UCHL1 COQ8A TSPO PCSK5 MLF1 NUDT2 A4GALT SMYD2 IFI6 ACAA2 ARHGAP29 TRDN ARL1 DYRK3 COX6A2 EZH2 ATP2A1 CITED1 DNAI7 SLC19A2 SKAP2 ANGPTL2 STOML2 NAV1 VCAN LDHB ART3 LAMA3 TEX14 TCEA3 MCPH1 ASB2 MAPK12 CLEC2B GLIPR2 ECI1 PEBP4 CYP51A1 IL13RA2 ACADS DDIT4L SMG1 OAS1 TPX2 COMTD1 ATP1A1 NDRG2 CDH13 PLCH2 HLA-A BGLAP SLC16A10 RPS10 HADH MYBPC3 CEBPD FCRL5 NCALD IMMP2L TUBB PRRG1 HES6 TUBA4A NNAT ASB11 TSHZ2 C1QA SLF1 MTARC2 TMEM109 RCAN3 CAPG FCN1 SNX2 YBX3 ANTXR1 GSTP1 POLR2I ACAT1 CD9 CHRNA9 MYCT1 SLPI TOP2A PTPRR KTN1 DHRS7 PPIA TEAD4 GPD1 KPNA2 WDR45 DNASE1L1 SCML4 PLCD4 CCL2 ALDH5A1 SMTN PTP4A3 SMPX HUWE1 CYSLTR2 EPSTI1 TNNI3 FRMD3 ADM DPT MYL7 SKP2 ENO1 CA3 TXNDC12 TUBB2B TNIK GSTM2 HSPB8 EIF4E2 MYBL2 CREM PTTG1 RASSF2 DOCK11 SPARCL1 SDHB YPEL3 EFHD1 SEZ6L2 PPP1R3A COL15A1 ANKRD2 SGCG CDC37 ZFAND5 P4HB IL40 JPT1 USP25 WDR54 TACO1 ANG SDF2L1 ENO3 FANCD2 POU2F2 SHANK3 VAMP4 SLC31A2 GINS2 SNAP91 TMEM176B SHCBP1 CKB CDC20 OTUD1 RPS6KA3 SSPN NDUFS8 CRABP1 LRRN1 ACTN4 STAT6 CILP2 IGFBP2 H4C1 FOXN2 EGF LAS1L ORC1 MYBPC2 PGAM2 MVP POLR2B LIPC ITIH3 PDK1 TRIM63 HEBP2 MID1 TNNT3 S100A6 TMOD4 RGS5 FABP5 PFN1 TM7SF2 MRPS33 AP3S2 TFPI2 ITGA7 ASCC1 MARCKSL1 LAMB2 HSPA9 PHYH NDUFB9 CSRP3 SCNM1 BIRC7 PMEPA1 PDE4B PIAS1 SH3D19 ACTA2 SAR1B GSTM3 FITM1 GTF2IRD1 DSTN MIB1 RCN1 BLM H2BC14 RPL3L DECR1 RRM2 CHEK2 ADGRL4 SUCLA2 PDHB SAMD9 BTNL9 BBLN SC5D UQCRC1 TUSC3 SFRP2 VPS13A RAB3IP IVNS1ABP RAB6B IGF2 MND1 FBLN1 GPR37 NR3C1 PAK1 YIPF1 DLGAP5 CFD COL18A1 IGFN1 GSTM5 RIMKLA NDUFA12 TMEM38A WFDC3 HMMR CYC1 H2AJ PBRM1 NPM3 DNAJC4 HCFC1 DPP4 HLA-DMA VIM SPTAN1 USP13 STAP1 MGST2 NDUFA11 ABI3BP AHNAK FEZ2 ZMYM6 TAGLN3 GEM TRIB1 MGP NDUFB11 TIMP3 GSTM1 CENPV PFKM TIMM21 MDK PLOD2 CHRNE GCN1 KIDINS220 AMY2A WDFY2 KLHL42 SLC25A4 EIF4EBP1 ENSA NDC80 TEK NDUFA8 PDIA4 RAP1GDS1 ISYNA1 STMN2 MNDA ATP1B3 ABRA UBE2C HLA-DQA1 PTN ATP5F1D FLOT1 SLC25A30 HLA-F AVIL MYL6B ENPP2 WNK2 LPAR5 CDKAL1 MYH1 DDO C1orf21 CRLS1 CAVIN3 NEK6 STRADB SRGN CENPE CHRDL2 POPDC3 TPM3 COXFA4 B2M PSMB9 EIF4EBP3 TLCD4 HEBP1 IL3RA S100A11 HACD1 NTPCR ANKRD1 PCDH19 UCP2 MYH3 ATG4B OBSCN CKMT2 ACTRT3 IL20RB PHOSPHO2 NEK3 LMAN1 CCNJ CFL1 AGPAT1 FBXO32 S100A1 C1QB TM4SF18 MYBPH LUZP1 NDUFS7 MAP3K20 PLAAT1 KCNJ8 CAPN3 MYSM1 KERA BCHE ACTA1 SPC25 HOXA11 FNDC1 CAMTA1 NUPR1 DBF4 UQCRH CKS2 PLAC9 PRND HLA-DQB1 NUDT14 EEF1A2 BEX2 MYL3 PRC1 NMRK2 COX17 PLP2 NPPC CCNE1 PLN PIGF PPIG RENBP CAV3 SCRG1 CACNA1S CD74 TNNI2 SQLE HLA-DRA BCAN USP24 GSTA4 S100B ENPP6 HLA-DOA CALM1 SPEF2 SYNM GUCY1B1 DIPK2A ERG28 PPARGC1A ANK1 CENPI IDH3B ZC3H14 CAPN10 CLDN7 SLC6A13 TLL2 TCN2 SLN ZNF106 DCN PHKG1 NRAP TTN HELLS EFEMP1 ATP5IF1 AGPAT4 DOCK6 CNN1 EPHA4 CAV1 FDPS TM6SF1 PLA2G10 TCF15 MYL4 MAP9 PDGFRB ATP8B1 YEATS4 CBR1 UQCR11 MAP1A DTNA DES MCRS1 DUSP23 LPAR6 RASAL2 FSD2 MAF GINS1 HMGCS1 PLCL2 SAMD12 INPP4B CNN3 GJC1 PNKD TNNT2 RTN4 DDX6 RFXAP TST PSPH UBE2E1 HLA-DMB PDLIM5 ANGPTL1 NDUFA9 TUBB2A CUL7 MYO9A DLK1 TNFRSF12A WDHD1 STX7 STAC3 RCSD1 GPR143 STMN1 INHA RAD9B TTF2 DCUN1D2 LAMA2 SORBS1 PRSS12 PTPN18 PDGFRL ZDHHC18 SLC25A28 GINM1 FADS3 PTGR3 MYOM2 PARP4 NENF EAF2 SPP1 HSPA1A NDUFS3 CD36 LRG1 FGL2 SYNGR1 GADD45B PPP1R3C ZBTB20 HIBADH ALDOA PCOLCE FYN TAP2 CALR DUSP26 MMD
Column: srep15544-s3.xls-Sheet1-Unnamed_3
Caption: Supplementary Table S2

Genes (1017): TNNI2 GABARAP NELFCD RAMP1 DLK1 NMNAT3 MSH2 MMD GSTP1 USP2 TMEM86B YPEL3 SEMA3B LAMA3 CKB UBE4A EPHB3 FBLN1 C1QTNF5 POLE2 UCKL1 PLAAT1 ADAMTS20 SEC13 NTRK1 CRABP1 IFI16 SEPTIN6 FKBP7 RAP2C EIF3I CLEC11A MAGIX HCFC1 EMC9 DIAPH3 HIBADH CDH23 UBAP2 DCAF13 ASNS COX7A1 MYL4 GPRASP2 ANXA2 GTF2F2 SH2D1B ENPP6 JRKL CLIC2 TST GPRC5C PTPN18 NUP107 LYAR SERPINB6 FBXO4 DNAJB11 RPL32 BIRC5 RNF2 MAPK8IP1 GJB1 PLXDC2 SEC23IP DYNC1I2 DPP4 CDC20 F11R ITGAD PTP4A3 DUSP19 PERP ETFDH MAPK12 TMEM204 CARD19 STT3B MAF MSH6 BTNL9 CBY1 AMY1A S100PBP EMCN GPR37 RPF2 GK CHRNE BMAL1 CFH SURF2 OTUD1 VRK1 CENPV CCL21 ZNG1B IFI44L POLDIP2 DSCC1 TPM4 KIF20A SORBS1 PAFAH1B3 ZNF81 NOSTRIN ELOVL6 REV3L RARRES1 ARHGEF12 TUBA1B HLA-A HBP1 PTPRK IGF2 CRLS1 SMYD3 IL17B POPDC3 PTN PHKG1 DBF4 CA3 HSPH1 RPL3L BIN1 TIMM44 MSMO1 TNNT2 FOXP1 GOT2 PFKFB4 TTF2 COX17 ITGA7 TMEM165 SKAP2 HHAT DDX18 PDGFRB LGMN CGA CD99L2 MATR3 ACADL TNNT3 NDRG2 CAVIN3 FHL1 MYBPH ARID3A HLA-F FBXO5 NENF MYBPC2 YPEL1 GNAI1 AK3 NEIL3 PDIA3 MAP1A SCRIB ALG6 CLEC1A GLUL ANO5 DUSP26 ZNF169 LMO4 CACNA1S SLC9A2 WDR12 CEACAM7 NDRG3 SRPK2 TIMP3 PFKM RCSD1 H4C1 BASP1 ALPK2 EZH2 DLGAP5 TPX2 SLC25A28 DEPP1 MAP3K1 ITPA RGN CMTM5 BIRC7 HDAC2 ACY1 IDH3A CAVIN2 TRAPPC5 MRPL33 NT5C3A MYH1 OTUB1 CIB2 INVS ATP2A1 TNFAIP8 CCT8 LTB ART3 NAA16 RAD51AP1 CLDN10 CHMP4B UBE2T MXD4 OCIAD2 COL7A1 ZNF106 GSTA4 WWP1 DTNBP1 GMPR SPC24 TOP2A C1QA GPHN MYBPC3 CCNA2 TMED10 MSRB1 FYCO1 WDHD1 ZMYND19 SSX2IP COX6B1 HRC CKM SOCS2 FZD1 CCT2 MYBPC1 AQP1 SNAP91 SLC39A2 PACSIN3 PDZRN3 BAG3 LRCH1 NACA SLPI TES SAMM50 COX10 TCF7 NECTIN3 AVIL CNN3 SPEF2 IGFBP2 SLF1 EFNA1 CHRNA9 FKBP1B GUCY1B1 FAM162B SMCHD1 TBC1D8 CDH11 SMARCB1 VAMP2 PREP CDCA3 PRADC1 AP1S2 NFIA SERPINF1 TMEM9B TKT COX8A RRAD ERG28 C1orf21 S100A16 RPE DNPH1 FSD2 PSTPIP2 EIF4EBP1 GPT FBP2 RCN1 RBL2 GPM6B MYBL2 CDK9 ATP6AP1 ACTN4 NUSAP1 MYLK TSHZ2 WFDC3 TMOD4 ANKRD2 CTSF B9D1 SLC25A1 ALDOA LRFN5 GNB3 PFN1 VDAC3 CNTN3 SRFBP1 MYOT COPB2 RFC2 SLC25A21 LRRN1 IL13RA1 ANK1 CEP170 DES SERTAD1 TNFRSF12A WDR44 CCM2 UBE2D4 PPP2R1B ARVCF NDUFB11 PIBF1 PDE4B ART1 BTG2 PRDX6 ODC1 PLCL2 MACROH2A2 IHH HSPB6 CACNG1 BLVRA MPDZ SNRPN YWHAB PLEKHO1 IDH1 MYH7B ADSL EEF1A2 GRN ATP5ME APOBEC2 CCL2 ACADVL OAZ3 COX5B FCGR2B PCSK5 NOTCH4 ECI1 DNAJB5 TFPI2 CDH16 NDUFA6 NES PLXND1 MLF1 TOLLIP DIABLO PRKAA2 CEBPD MARCKSL1 CPM TCEA3 NPPC TPM1 LGI1 STMN1 ZBTB20 DNAAF4 SCUBE2 CDH13 ADAT2 KLHL41 PNMT ENO3 YWHAE SEC24D BCAM PSMB10 WDR19 STAM2 OBSCN MTA3 TARS1 NEK6 HBA1 DOCK11 LDB3 SYNM CAPN3 ACAD8 PECAM1 PPARGC1A VAMP5 NEB FOXN2 BUB1B HPDL PALM2AKAP2 SSR4 DTNA ARFRP1 LPAR6 AGPAT1 VAMP4 TUBB2A ZDHHC14 S100A1 CENPE NDC80 MYL7 PGAM1 TTN HHATL FAM193A ZFP30 SYTL2 COQ8A ITIH3 MNDA FCN1 ITGB1BP2 PCLAF EPHA4 ACADS NCAPG CSRP3 GLIPR2 ZNF16 BEX3 DAB2 MAGT1 CRABP2 MTHFD2 DUSP11 PPIL3 NCALD EIF4E2 HCLS1 CAV3 NMRK2 AMY2A SMARCD1 HLA-DRA ENO1 CENPH SMU1 CD300LG CCL14 TM6SF1 AMPD2 NDUFS7 YWHAQ PAK1 ABCF2 PDIA6 IGFBP7 FIS1 HLA-B PTGIS CYSLTR2 ZNF613 ARHGAP10 IFI6 S100A11 HLA-DQA1 ADRB2 RBM14 MYOM2 BEX2 MVP KLHL22 GPC3 CAPN6 MTARC2 CCND1 CAPN10 CXXC5 STMN2 GJA4 GSTM3 ACOT13 TLL2 NDUFA11 HSPB7 SYNE1 CHRNG HACD1 BLOC1S1 IGFN1 DDX5 CORT JPT1 HMGB1 TNIK PLS3 HCST NUPR1 IFT88 MYOZ1 CXCL14 DBNL MDK USP24 NRG4 IL18 CYC1 ASIC5 ATP1B3 KGD4 TRDN CYBA CCDC62 PRSS12 IL11RA HES6 RARS1 IQGAP2 CRY2 MBNL3 ZNF587 TUBB2B CCNJ HOMER2 BBLN SRP54 SNX25 NDUFA2 GUSB TBC1D14 TEK PNISR ACP4 RGS2 KPNA2 RXRG HDAC10 TCAP PLEKHA8 MANF VCAN SLC25A3 MFAP5 MAN2A1 GPT2 RHBDF2 ASB9 CASQ2 EMILIN1 FABP4 FXYD1 ATP5F1D RAP1GDS1 SLC25A4 SRSF2 SMTN APLNR RAD9B SLC25A37 PKIA FRMD3 COX4I1 PLAC8 YBX3 BAZ1A NFKB1 PIEZO1 JPH2 ANKRD10 RUNX2 DNAJC15 SWAP70 MND1 FRZB STAC3 HRAS SPAG7 SLN HSPA5 EFEMP1 HAPLN1 TUSC3 SRSF10 ADIRF MAD2L2 TAOK3 PDLIM1 TMEM52 LTAP1 ZDHHC18 H2AZ1 CAV1 PPP1R3A COX6A2 PRCP TAGLN SMC2 IDH2 NDUFA9 LMNB1 TPM3 HLA-DOA EAF2 CHCHD3 EPHX1 GRSF1 TACC3 BLM TRIB1 TRAF7 GLMN CALML4 SOD2 SDC2 PUSL1 SULT1A3 RRM2 WDR45 CEBPB CRYM SC5D NPM1 GINS2 FOXO1 NONO ACO2 RGL3 RAB5C UNC93B1 SNRPG COL15A1 ACTG1 MPPED2 HSPB3 KLF5 DZIP1 NPDC1 NDUFS8 CKAP2 PMM2 P4HB PEBP4 ZNF449 NUDT14 TUBA1C CDC42BPB ATP5MJ SLC26A1 TCN2 UCHL1 ATP5MK PPP2R5A H2AJ RARRES2 DHX30 CDK2AP2 CD93 SULF2 PTTG1 CDK2 CHRDL2 ADPRHL1 MT-ND5 RND3 PIP5K1C SGPP1 SRSF3 UCP2 S100A6 SQLE SCP2 SPATA7 SMG1 NT5C RGS5 SIAH1 FNDC1 SSBP4 CKS2 SPON2 TWIST1 RCHY1 NUDT2 C6orf62 NANS IL3RA PTPN4 SLC19A2 IPO11 STAP1 H1-2 AHNAK MTIF2 PPP1R2 GINS1 GATD3 ZNF503 CSTF3 MVK SH3GL3 NRAP PARP4 RBM4 CPA1 CDO1 MS4A2 CCNB1 FADS3 TAP2 RPS6KA3 ATOX1 ASB12 PHYH SHANK3 PTPRB HPGD IFT22 FHOD3 MFAP2 PRPF38B GPR155 DOCK6 CDC40 HLA-DQB1 HACD3 SLBP ACYP2 PLA2G7 HSPB8 RHOC IVD IVNS1ABP FBXO39 PROS1 SOSTDC1 ANKRD23 ATP5IF1 TAB2 COL4A1 H2BC14 RANBP1 ALS2CL FRRS1 CYP51A1 MYL6B HNRNPA1 GIT2 WLS ADCY2 MT3 ZNF366 B4GALT5 NUDT21 PDCD4 FANCD2 KCNJ8 IL13RA2 HLA-E XPO1 POLR2I PRX DPAGT1 CAPG KLHDC3 RPL22L1 MCM6 COL4A2 CCL4 CHORDC1 HMGCS1 ATP5MC1 ACVR2B SOX4 MAD2L1 SQSTM1 TYROBP MIB1 PGAM2 GAPDHS ADM AGPAT4 NDUFA10 STRADB ARL4A PDLIM7 HCFC1R1 SNAPIN SRPK3 GTF2IRD1 RBP1 ACOT8 CD74 PRND SUV39H2 RCAN2 PPP1R16A CNOT1 ITIH4 GAR1 PLN PSMA2 WDR54 ACTR1B EIF4EBP3 LAMB2 SUSD4 KHDRBS3 KDM5B ZNHIT2 ENHO COBLL1 ANK3 PLCD4 NUF2 OGT C3orf52 TXNDC2 SHCBP1 APPBP2 COBL LNPEP COMTD1 CETN1 GPR143 TP53BP2 PRDX2 SH3D19 CBR3 GPC4 PHLDA3 EGF CDC34 NFIC NSFL1C PTGDS AGL CENPU OSTF1 USP25 PLP2 PACS2 SIL1 QPCT DECR2 KDM3B GSTK1 STBD1 UBXN6 ERBB3 COX20 FSCN1 FDPS UBA1 NUFIP1 MDH2 NUCKS1 TLR1 GPD1 TUBB FXYD2 SAP30 ACADM NFAT5 HSPB1 CXCR4 VIM DIMT1 FITM1 LRIG3 CFD PIAS1 CDC42EP3 ASB2 TOB2 LPAR5 HDAC1 SBNO2 NDUFV3 AMPD1 SPSB3 MOCS3 GNG11 ZNF438 EIF4A1 CHEK1 PLCD1 KLF2 SLC15A2 LMOD3 MYOZ3 CELF2 TMEM38A ENPP3 SFRP2 RENBP TMOD1 DDIT4L PDIA4 COL27A1 KCTD6 AK1 CFHR2 PRKRA SLC7A8 B4GALT4 BCAT2 RTN4 IDI1 ALDH2 WDFY2 PGRMC1 ALG13 RCAN3 ENAH IDH3B CITED1 COQ4 UGGT2 MB ATP1B1 SEC11A PAK3 SCHIP1 PINK1 NOSIP CNN2 NAP1L1 PLEKHA4 GTF2H1 SLC6A13 TSPAN13 GLG1 FEZ2 MGP DHRS7C ACSL4 MYL9 SLC35E3 HELLS CRIP2 PTPRR LAMA2 SESN1 NFKBIA CFL1 ACAD10 CKMT2 ARSD USP13 TNFSF10 NASP POLR2B LRBA KIF11 HTRA3 LARGE1 MTMR3 LRRC17 CLEC3B MYCT1 ISYNA1 HLA-DMA MAP9 VEGFB PBLD SDF2L1 ABRA ASB11 RAB3IP TTLL12 IL40 SMC4 CACNB1 GPIHBP1 MARK3 NNAT ATP5F1C HEBP1 HADHA ST8SIA4 CRYBG3 TRIM63 MMP23B CAV2 TRIO SPC25 SRSF12 FGL2 PCNA GAMT IL20RB TCF15 HSDL2 TUBA4A CD36 UQCRB TEAD1 PGM1 PCOLCE CCDC85B RAB34 CD9 GRB14 SMPX LAS1L SND1 PDHX
Column: srep15544-s2.xls-Sheet1-Unnamed_3
Caption: Supplementary Table S1

Genes (1274): HMGB1 SBF1 COL14A1 MSH5 ODF2L HPS5 TXNL1 DNAI7 CSNK2B PPIC PAMR1 LAP3 CENPI CNN3 NRAP CACNG1 CCN1 LAMB2 TEX14 GUCY1B1 BMP2K SVBP MOCS2 CGRRF1 COL22A1 STAM2 EEA1 GEM PCBD1 SDCBP GJA4 SORBS1 MSMO1 OGN PHYH ICAM2 EXO1 IFI30 GPC3 C1QB SLC25A14 CDKN1C ZNF613 SMARCA1 IFT88 NCAPG2 MSH2 IFI16 SERBP1 RCN1 C1QA STRADB ZNF550 COQ3 SMARCAD1 KLHL2 LARS1 TUBA1C MACF1 GSTT1 PFKM NOX5 MYL9 RPF2 LDB3 RARB MRPS16 FAP DBN1 TNXB CNN2 SOCS2 TARS1 NOL3 TUBA1B ANXA1 DYNC1I2 WDSUB1 TENT5A TUBB6 HMOX1 RMDN3 MMP23B TRA2B PNN USP40 MTIF2 PDE4B SAP30L DOK2 SLBP MTFP1 OLFML3 TLR9 CDC20 CDC42EP5 ANXA4 PCCA SRSF7 IL18 TTC14 B4GALT5 RPL3 AKT1 TAGLN3 TMPO PNPT1 ASIC5 TMSB10 TMX1 GSDMD PSIP1 ZNHIT1 TBX15 SRSF12 IKBIP WDR12 COL3A1 PTN DTNBP1 RARRES1 ORMDL1 PGK1 HSDL2 CRTAP NREP FNDC1 ABCG2 ARSD PPP1R14A COX7A1 HES6 RAD54L SPC25 PRKAA2 CHEK1 ALAS2 MFAP4 MYOZ3 TPI1 IGFBP6 PRSS12 HHATL OCIAD2 COL7A1 GLMN P4HA1 GATA1 SNX24 NDUFS7 PRELID1 VRK1 MAB21L2 B3GNT7 EDN3 PDIA6 PPFIBP1 CRIP2 TNFRSF25 PRKD1 RIC8A ACTN4 NOP58 FABP5 TAGLN DPP4 RHOB PNOC USP30 EIF4A1 GOLIM4 DHRS7C CLIC4 PABPC1 ANKIB1 DOCK11 CALD1 DCN PUM2 NR1H3 DZIP1 ANKRD29 MYL3 RNASET2 MORF4L1 CCNL1 CSTF3 CAPN6 FRA10AC1 RBBP6 ZC3H14 TENT2 FOXO1 WFDC3 CLDN10 RBP1 CCL2 CST3 SPON2 FERMT2 BCKDHA GNPNAT1 CTSF LRPAP1 GCFC2 COL4A1 TTC7A UBA5 DECR1 THBS3 PELO MFAP5 TTLL7 SH3GL3 INVS APOE VAPA TTLL1 CHODL FHL3 RIMBP3B TSNAX PDIA4 GLIPR2 EME1 SRPX HSPB1 CORT RAP2C POPDC3 NES RBMS1 ALDH18A1 TTF1 S100B ELOVL1 RPA3 BPHL PEX11G CAMK2N1 ZMPSTE24 MLH3 DNAH9 P3H2 BANP CIRBP MMAB SNX7 SDC2 SMARCA5 DNAJB7 TSPO GPC4 CAPZA1 CDC40 ALDOA MRPS25 LIN7B PLOD1 KIF20A COBL SPP1 FN3K ALG6 GSTA4 LMO7 BEND3 PKIG CDC34 PLEKHA4 LTBP1 PCF11 ALDH1A3 SRSF2 RAB3GAP1 CBY1 POU2F2 ADAMTSL2 BUB1B TNNT3 RFFL HOMER2 CTDSPL NFE2L2 SCAF11 CKAP2 GAS6 GAPDHS OSTF1 CFDP1 UBXN4 CNOT2 DPCD IDH3G IL13RA1 POLR3F SPPL2A ZNF287 WDHD1 WSB1 SEC11A CRYAA CHRNA9 VPS54 PPP4R2 DYNLL1 CTSH H2AJ COL1A1 TBK1 MMD GCNT1 MYOF RAB34 CHORDC1 RPL3L MAD2L1 TM4SF18 C1QTNF5 SLF1 PRPF18 COL9A1 CENPC CAVIN3 TCF15 IFT22 PTPRM CR2 DHX15 NPPC CD99 FCGR2B TP53 HSP90B1 EIF2AK4 CRYAB FMR1 ADK NEB PLPP1 COL27A1 HNRNPH1 BMPR2 SERPINB6 ZDHHC14 ZNF358 PTPRR TST EIF2S1 DGKH DSCC1 PABPN1 CST6 DLK1 SLIT2 RTN4RL2 TRIO NIN ROCK2 CCS AKAP10 DOCK10 CDH11 LAS1L SFRP4 MECOM RAB3IP AP1S2 SLC39A10 CHKB KDELR3 MAP3K7CL COX5A BPIFB4 VIM CYBA PHKG2 FYN BMS1 PRND ERLEC1 PPIL2 PTPN13 FKBP9 FTH1 RAB1A TCEA2 MIDN ANG RABGAP1 LRRN1 IFT74 PIK3CA CDC50A MYLK WDR19 FSCN1 SLC22A17 IL20RB ACTN1 GNAI1 TPM3 FAM193A TCF7 AGPAT4 NEK3 TP53BP2 KLF10 GPX7 TES ASB12 PCLAF ASPM ANTXR1 NFAT5 TNNT1 TBC1D14 MARCHF3 SSR2 BAG3 TXNDC2 AKAP12 MDK KLF5 IGFBP7 TTR YWHAQ SERPING1 MYBPC2 CDKN2AIP FBXO4 UBE2D2 NUP107 EZH2 PKM ECPAS BRIP1 CLK1 RIT1 NCF4 AGTR1 KTI12 MBNL3 ANGPTL2 NDN ZFP2 IGFN1 SPEF2 STARD3NL GAR1 BGLAP SKAP2 TCF4 VPS26C BRIX1 RBM12 UBAC1 AK1 IDE FIS1 NISCH BAZ1A PLCD1 LITAF SYTL2 NDC80 KLHL22 PPP2R3B CCL23 YAF2 SMC3 PRKAR1A SNAPIN SENP6 RNF2 GADD45B P3H1 GINS1 CNOT6L ABCA1 ZNF366 S1PR2 TSPO2 AGAP3 RAB28 ZNF385D EMP1 SART1 MICAL1 CCDC50 LAMA3 IL17B ACTRT3 KRIT1 AGPAT1 CHD1 SEC24D ANOS1 GNG11 PPIL4 SPARCL1 GLIS2 HLA-B ALG13 CDK9 EGFL6 SMYD1 CLEC1A TSHZ2 PLEKHA5 COL15A1 MECP2 TLK1 SMPX PSMB10 MYH7 CFAP20 RPTN H1-0 HLA-DQB1 UBE2C ABCE1 PDLIM3 DNAJC5 MFAP1 ZNF148 GPM6B AMT CHMP5 RBM25 ERCC1 LPAR6 UBTD2 PKIA CAVIN2 NEXN YEATS4 DNAJC24 S100A6 CDK6 STK3 AGL TMEM47 ZNF251 CASQ2 TACO1 NUBPL YWHAB STMN2 ZNF283 MOB1B GLT8D1 ZFP30 PLOD2 MEF2C SP3 CAPNS1 SAMD9 TFPI2 DEGS1 ATP1B3 MGST1 H2AZ2 PCNA CTSS SGSM2 MSTN FST HSD17B3 ZBTB1 BLNK MACROD1 COL16A1 CTSL MTA3 MYO9A ECSIT TOPORS MNAT1 ZMYM1 PDHA1 CLEC11A FBXO39 UACA WWP1 DMD ENO1 PIAS1 CASD1 IDH1 RIOK3 TGFB3 FXYD1 CFH HYAL2 SCML4 ACTB HMGN1 MRPL17 NSMAF SGPL1 CKMT2 NDUFS8 MT-CYB ZCCHC10 DOCK6 RRAD STMN1 DYNC2H1 RAD17 GAMT DCTD TRDMT1 THBS4 ZNF106 NTRK2 PHKB NEIL3 MSH6 MGP PARD6G HCFC1R1 RANBP1 NCAPG PCSK5 BEX3 CALR HPGD IPO11 ALS2CL FOLR1 NMI EMP3 CASP6 POLE2 EPB41L2 CACNA1S TMEM45A HEMK2 FES DNAAF2 FAM3C ALYREF ASPN OMA1 FBXO5 FBXO40 ITIH4 ERGIC2 PLS3 KRAS EPHB3 CCNA2 RAB9A KHDRBS3 RCN3 USP8 CEBPZ H2AZ1 GSS MGST2 MIS18BP1 CARHSP1 DIP2C PBK TASOR ATG5 GOT2 RBM34 APH1A SMYD2 RNF17 ICE2 S100A1 DCK HEXB TECR ANP32B ERCC3 RASSF2 CHIC2 SLAMF8 ZNF527 SNRPE HNRNPR GALNT18 FSD2 TRPC1 COMMD10 ETV1 SPRY2 RABGGTA NFXL1 NCAM2 ATP6V1D TACC3 ERVW-1 TOP2B GALP PXDN TEAD1 CAPRIN1 NT5E THUMPD2 SHANK3 FYCO1 CETN1 VCAN EMILIN1 NDUFAF2 GLG1 LEO1 CYGB ENDOD1 LVRN GLRX PNMT CABYR HDAC10 LMBRD2 P4HB AHNAK SNX15 KLF2 RNF19A TBC1D17 TNFSF10 FRRS1 ALDH7A1 HSPD1 GNAS UBE2D4 CDCA7L ACADS SDHB ZC3H15 CASP4 ZNF830 CRYM NR1D1 PDGFRB PCNX1 NAA50 ZFYVE16 TSPAN12 CCDC62 NPRL3 ACOT9 B4GALT4 FBN2 THAP4 SMAD6 POGLUT3 STN1 LAMB1 FGL2 IL13RA2 USP33 SLCO3A1 HDAC1 SMC6 SRFBP1 AGA RACGAP1 NPM1 COL6A3 PHF11 DGCR8 ANAPC1 SIRT5 SCRIB ACYP1 NBN SCRT2 VRK2 EPS8L2 GULP1 SHOC2 TET1 MESD CITED1 SEC62 ZNF317 STX7 NDUFS1 PPP1R1A OCIAD1 OBSCN SH2D3C SCP2 ZNF16 PPIB LZTFL1 SRSF9 PNISR HYI HINT3 RIPK2 EMCN FCN1 PATE1 RCBTB2 MMP11 SAT1 SUSD4 S100A10 DYNLL2 LGI1 HMGB2 LAMA4 RAB5A HMCES SPRY1 LYAR PPIG PLK2 DAB2 ZNF551 NIPBL THAP5 CSPP1 TTN QPCT DHX36 PVALB S100A11 FN1 BTG3 FBP2 ZNF26 TYSND1 AMPD2 TYMS HLA-DRA SAMD12 MYOZ1 FAHD2A SPC24 SEPTIN6 COX8A ABI3BP TRAF1 PIGO FNBP4 JTB FRG1 GPR39 STAG1 PON2 UBE2E1 MB FEZ2 TTC21B GPR34 PPP1CB VAMP8 SF3B6 PEPD RSRC1 STAG2 NASP RPS3 PRX LRIG3 VMO1 ITPA CUL7 SEPTIN7 MYO18B EIF4ENIF1 SLC25A5 PMP22 SLC25A21 ENPP1 FKBP7 KIT IQGAP2 SKP2 PDGFD TSPAN6 MICU2 MTCP1 ARHGAP31 RO60 TMOD4 TM2D1 SREK1 HTT RRM2 NOP53 MYBL2 P2RY1 ORC6 PGRMC1 CDC73 IDH2 CCL25 PMS1 MED29 LMNB1 SRSF10 ADSS1 GRB2 WEE1 COX20 P2RX5 EIF3E FSTL1 DMTF1 ARF4 NDUFA7 SCUBE2 CEACAM7 GMPR FAM162B SPTAN1 PRKDC TFDP2 AIMP1 AEBP2 RDX ACTR3 CSRP3 UBE2G1 ANGPTL1 SOX4 LSM5 TOP2A LAPTM4A SGO1 MAP3K1 ESCO1 SRSF5 EEF1A2 MAPKAPK2 CKM HTATIP2 LGR4 REEP3 TMEM86B NECTIN3 PDGFRL BBS7 ZMYM6 CTHRC1 PRKCSH ASB2 LARP4B CTNNBIP1 UBE2I TSC22D1 GNG2 ABCF2 IGSF1 PTPRK ATG4D OSTN ATP6AP2 FCGR3A STARD8 RPS19BP1 FASN TRMT10A ADM PLAC9 RSU1 CENPH CD81 COG5 OXR1 CHRDL2 GHDC TLN1 SLC40A1 CDC23 AIF1 HELLS SRI CDCA3 CAPN3 FTL NET1 PECAM1 RAD23A RGS2 CKS2 NT5DC1 CCNG1 FAM162A COL11A2 A4GALT CALM1 HNRNPLL FREM2 POLR3B SF3B1 GPD1 CFHR2 KIF20B GUCY1A1 ING3 STXBP3 YTHDC1 COL2A1 DDX5 METTL5 MPHOSPH9 SPARC TM4SF4 IL11RA ITIH5 CMTM8 MAP4K5 SIGMAR1 SULF1 RECQL C3AR1 ZNF582 EAF2 AMPD1 TRPM6 BFAR TGDS LUM ZNF483 ATF4 LPAR5 ZIK1 RALGAPA1 PRCP HEG1 LAMA2 TRIB1 DNTTIP2 HNRNPH3 ASB11 SLC26A1 ARHGAP5 CYB5A H4C1 PGM1 SH2D1B TPPP3 RAD51AP1 SLC10A5 ART3 LEPR RAVER2 TARBP1 SAR1B DNAAF4 AIG1 TCERG1 CSRP2 PHKG1 UGGT2 RUNX1 ANXA2 MATN2 SMC4 IRS1 CCL14 CHEK2 AURKAIP1 PLET1 BCLAF1 PSAT1 ARMCX3 MIB1 SHCBP1 SRSF1 JAM2 SSBP4 CALHM2 RAB4B AKAP9 FKBP14 DNAJA1 GLT8D2 SFRP2 ENPP2 HDGFL3 LXN PCOLCE PDCD4 TRA2A CBX3 IGF2 CTSK ADGRG1 SCO1 SH3BGRL3 AURKB DDX39A PRDM14 ZNF587 COX4I2 TMEM123 CCNB1 FAM13C SPATA1 DUSP1 LRFN5 MPZL1 FIBP KLF3 SBSN SLC16A3 BIRC2 NME6 ETAA1 ARMCX2 RSF1 FUNDC2 CENPK TNMD FAIM CDKN2D MRTFB MAP2K2 HYCC1 ANKRD27 PAK2 KERA DENND4A PLXND1 VKORC1 PTPN18 MBOAT2 KTN1 GPR143 ODC1 FBLN1 NCALD CDO1 AMY1A MYH1 RPS13 NDUFS3 SGO2 CEBPD WBP4 RPIA ZNF438 PDS5A KIFAP3 FLCN GPRASP2 VKORC1L1 CFL1 ACTG1 GLT6D1 SRGN SSR4 TMED3 MPDZ MIEF2 BEX2 CCNJ DUSP11 REM1 PEBP4 EXOC1 DES ECRG4 PCDH1 GOSR2 AASS DLGAP5 MED30 CXCL14 CXCL12 FBXO17 RARRES2 CWF19L2 MEOX2 ABCA13 TSEN15 SPTB C15orf40 TNFAIP8 MANBA DDRGK1 CHCHD6 DNAJC8 PPRC1 KDM5B OR13A1 BCHE SSB CYB5R1 ZNF354A COMMD8 SNX25 VPS4B TSPAN7 TUBA4A DLL1 MCM6 COX4I1 PFKL CLEC2B SLC38A6 CETN3 SELPLG MTAP CMC2 CCND3 TATDN1 LAPTM4B TRNT1 ANKRD23 ITIH3 RASSF4 MVK HCFC1 TMEM132A GSTM3 NPHS1 CCAR1 BLM LGR5 FLII ARG2 MAGED2 DBF4 MRPL28 DIPK2A ARL4A TAF1B HOXA5 FHOD3 PRKAG2 LAMC3 NDUFA9 CWC27 PTP4A3 ACSL4 ATP2A1 UCHL1 HNF1A P3H4 RUNX2 TMEM67 AJUBA SH3D19 SYNGR2 C1QTNF4 MAPK12 ARL6IP1 DHRS3 CBR3 CENPU SH3BGRL ADAMTS20 CCND2 PAPPA PROS1 EIF5B ANK1 BCKDHB PDLIM1 CD68 H3-3A MAGT1 LIPC GPR162 MARCKS COL5A1 ZNF292 TBX1 MAF MND1 PRIM1
Column: srep15544-s4.xls-Sheet1-Unnamed_3
Caption: Supplementary Table S3

Genes (12): FEZ2 LAMB2 LAMA2 IGF2 IGFBP7 FGL2 FNDC1 UCHL1 CSRP3 COL15A1 LAMA3 TPM3
Column: srep15544.nxml--Gene
Caption: down-regulated in Landrace and Tongcheng pigs but up-regulated in Wuzhishan pigs. As shown in **Table 2**  qPCR validation of 12 differentially expressed genes in oligoarray dataCOL15A1qPCRTPM3IGF2CSRP3LAMA2LAMA3LAMB2UCHL1FNDC1FEZ2FGL2IGFBP7

Paper: PMC4620456
